Paper: PMC5390115 (part 32 of 38)
Source: Rummagene, which extracts columns of genes from supplementary tables. Genes are given as human symbols even where the study used another organism, and not in the table's order.

Column: mmc3.xlsx-DE_Lists_Exp_2-Unnamed_11
Genes (2120): A1CF, A2M, ABCA3, ABCA4, ABCA5, ABCB11, ABCC10, ABCC3, ABCC4, ABCG1, ABHD14A, ABHD15, ABHD16A, ABHD17A, ABI3, ABLIM3, ABTB2, ACADS, ACE, ACKR3, ACOT11, ACSL5, ACTA2, ACTR10, ACTR1B, ACVRL1, ACYP2, ADA, ADAM10, ADAM12, ADAM15, ADAM19, ADAM9, ADAMTS1, ADAMTS18, ADAMTS4, ADAMTS9, ADARB1, ADCY4, ADCY7, ADD3, ADGRA2, ADGRE2, ADGRF4, ADGRF5, ADGRG1, ADGRG6, ADGRL4, ADORA2A, ADORA2B, ADPRH, ADRA2A, AFAP1, AFAP1L1, AFAP1L2, AGAP2, AGFG2, AGPAT3, AGR2, AGTR1, AHNAK, AHR, AHRR, AIM2, AIP, AK1, AKAP19, AKIP1, AKR1C1, AKR1C2, AKT1, AKT3, ALAS2, ALDH1A2, ALOX12, ALOX15, ALX1, AMHR2, AMPD3, ANGPT1, ANGPT2, ANGPTL2, ANGPTL4, ANKAR, ANKRD1, ANKRD13D, ANKRD46, ANP32B, ANTXR2, ANXA1, ANXA2, ANXA2R, ANXA3, ANXA4, ANXA6, APBA1, APBB1IP, APCDD1, APLF, APLN, APLNR, APOA1, APOB, APOBEC3B, APOBEC3C, APOBEC3G, APOBR, APOD, APOLD1, APP, AQP1, AREG, ARFGAP3, ARHGAP15, ARHGAP18, ARHGAP20, ARHGAP24, ARHGAP25, ARHGAP27, ARHGAP28, ARHGAP29, ARHGAP30, ARHGAP31, ARHGAP6, ARHGAP9, ARHGDIA, ARHGDIB, ARHGEF12, ARHGEF15, ARHGEF17, ARHGEF2, ARHGEF28, ARHGEF3, ARHGEF37, ARHGEF6, ARID5B, ARL15, ARL2BP, ARL6IP5, ARMCX3, ARPC1B, ARPC3, ARPC5, ARRB1, ARRDC2, ARRDC3, ARSA, ARSD, ARSF, ART4, ASAH1, ASAP2, ASB8, ASB9, ASGR1, ATF6, ATG4A, ATOSA, ATOSB, ATOX1, ATP10D, ATP2A3, ATP2B4, ATP6AP1, ATP6V0D1, ATP6V0E1, ATP7A, ATP8B4, ATXN1, AVPR1A, B2M, B3GALT4, B3GALT6, B3GAT3, B4GALT1, BAALC, BACE1, BACE2, BAD, BAG3, BAHCC1, BAIAP2, BAMBI, BCAP29, BCAR3, BCHE, BCL10, BCL2, BCL6, BCL6B, BCORL1, BGN, BHLHE40, BIN2, BIRC3, BIVM-ERCC5, BLVRB, BMP1, BMP10, BMP2, BMP2K, BMP4, BMP6, BMPER, BMPR2, BMX, BNC1, BORCS6, BORCS7, BRI3, BST2, BTBD10, BTBD6, BTG1, BTG2, BTK, BTN2A1, BTNL9, C11orf21, C11orf96, C1GALT1C1, C1QTNF5, C1QTNF6, C1orf116, C1orf54, C2CD2L, C3AR1, C4A, C4orf33, C5AR1, C5orf24, C6orf89, C8orf48, CA13, CA2, CA8, CACNA2D4, CACNB3, CADM4, CALCOCO1, CALCOCO2, CALCRL, CALHM2, CALHM4, CALHM5, CAMK2D, CAP2, CAPN2, CARD6, CARD8, CARD9, CARTPT, CASP12, CASP7, CASP8, CASS4, CAST, CAT, CAV1, CAV2, CAVIN1, CAVIN2, CBFA2T3, CBLN2, CBX8, CCDC102A, CCDC102B, CCDC126, CCDC159, CCDC167, CCDC178, CCDC22, CCDC3, CCDC32, CCDC50, CCDC68, CCDC71L, CCDC85A, CCDC92, CCL2, CCL3, CCL3L3, CCM2, CCM2L, CCND3, CCNDBP1, CCNG2, CCPG1, CCRL2, CCSER2, CD109, CD151, CD163, CD164, CD1D, CD200R1, CD226, CD244, CD276, CD300A, CD300LG, CD302, CD33, CD34, CD3D, CD40, CD44, CD46, CD47, CD53, CD55, CD59, CD63, CD68, CD69, CD79B, CD82, CD84, CD93, CD99, CD99L2, CDADC1, CDC37, CDC42EP1, CDC42EP2, CDC42EP5, CDH10, CDH11, CDH13, CDH20, CDH5, CDH6, CDK17, CDK19, CDK5, CDKN1A, CDKN1C, CDKN2B, CDKN2D, CDX2, CDYL2, CEACAM1, CEACAM21, CEMIP2, CEP112, CERCAM, CES2, CETP, CFAP161, CFAP45, CFH, CFL2, CFP, CHCHD2, CHD3, CHMP3, CHPF2, CHST1, CHST11, CHST12, CHST15, CHST3, CHSY3, CIB1, CIMAP1B, CITED2, CKLF, CLCF1, CLCN4, CLDN1, CLDN5, CLEC11A, CLEC14A, CLEC1A, CLEC1B, CLEC2B, CLIC1, CLK3, CLN3, CLN5, CLSTN3, CLTB, CMPK2, CMTM3, CMTM5, CNPY4, CNRIP1, CNTN4, COL15A1, COL1A2, COL24A1, COL25A1, COL2A1, COL3A1, COL4A1, COL4A2, COL5A1, COL5A2, COL5A3, COL6A2, COL8A1, COLEC10, COLEC12, COLGALT1, COMMD3, COMMD3-BMI1, COMMD8, CORO1B, CORO1C, CORO2B, CORO7-PAM16, CPEB2, CPED1, CPLANE2, CPM, CPNE2, CPNE5, CPNE8, CPPED1, CPQ, CPXM1, CPXM2, CRACDL, CRACR2A, CRAT, CREB5, CREBRF, CREG1, CREG2, CRELD1, CREM, CRHBP, CRIM1, CRIP2, CROT, CRPPA, CRTC3, CRYL1, CSF1R, CSF2RB, CSGALNACT1, CSRNP1, CSRP1, CSTB, CTBS, CTDSP1, CTIF, CTSA, CTSB, CTSL, CTSO, CTSZ, CTTNBP2NL, CUBN, CUEDC2, CUL7, CUL9, CXCL1, CXCL2, CXCL8, CXCR4, CYB5D2, CYB5R1, CYP1A1, CYP27A1, CYRIA, CYSLTR2, CYSTM1, CYTH4, CYTIP, CYYR1, DAAM1, DAB2, DACH1, DACT3, DAP, DAPK2, DAPP1, DAZAP2, DBNL, DCBLD1, DCC, DCHS1, DCLK2, DCTN3, DDAH2, DDIT3, DDX60L, DEGS1, DENND3, DENND4A, DEPP1, DEPTOR, DGCR6, DGKA, DGKD, DGKH, DGKI, DHRS7B, DHX32, DIO2, DIO3, DIPK1B, DIPK1C, DIPK2B, DISC1, DKK1, DLC1, DLK1, DLL4, DMTN, DNAAF9, DNAH1, DNAI4, DNAJB9, DNAJC1, DNAJC3, DNAJC6, DNAL4, DNASE1L1, DOCK11, DOCK4, DOCK6, DOCK8, DOCK9, DOK1, DOK2, DOK4, DOK6, DPF3, DPM3, DPY19L1, DRAM1, DRP2, DTNBP1, DUSP1, DUSP10, DUSP18, DUSP3, DUSP8, DYNC1I1, DYNLT2B, DYNLT3, DYNLT5, DYRK4, DYSF, EBF1, EBI3, ECE1, ECM1, ECSCR, EDEM1, EDEM2, EDEM3, EDN1, EEF1AKMT1, EFCAB14, EFCC1, EFEMP2, EFNA1, EFNB2, EGF, EGFL7, EGFL8, EGFLAM, EGLN1, EHBP1L1, EHD1, EHD2, EHD3, EHD4, ELAPOR2, ELF1, ELF4, ELFN1, ELK3, ELMO1, ELOVL1, EMCN, EMILIN1, EMILIN2, EML3, EMP1, EMP3, ENC1, ENDOD1, ENDOV, ENG, ENKUR, ENPP2, ENPP4, ENTPD1, ENTPD5, EOGT, EOLA1, EPAS1, EPB41L4A, EPDR1, EPHA2, EPHB3, EPHX4, EPSTI1, ERAP2, ERG, ESAM, ESM1, ETHE1, ETS1, ETS2, EVA1A, EVA1B, EVA1C, EVI2A, EXOC3L1, EXOC3L2, EXOC6, EXT2, F13A1, F2R, F2RL2, F2RL3, F8, FAHD1, FAM107B, FAM110A, FAM114A1, FAM114A2, FAM120B, FAM124B, FAM13C, FAM151B, FAM174A, FAM20A, FAM219A, FAM241A, FAM3A, FAM43A, FAM50A, FAM78A, FAM81A, FAM89A, FAM89B, FAR2, FAS, FAT4, FAXDC2, FBN1, FBN2, FBRS, FBXL17, FBXL2, FBXL3, FBXO8, FBXW5, FCER1G, FCGR2A, FCGRT, FCHO2, FCMR, FCN3, FDX1, FDXR, FER1L6, FERMT3, FES, FEZ1, FEZ2, FGA, FGB, FGD5, FGF12, FGF23, FHIP2B, FIGNL2, FILIP1, FILIP1L, FKBP7, FKBP9, FLI1, FLRT2, FLRT3, FLT1, FLT4, FMN2, FMNL3, FN1, FNBP1, FNDC3B, FNIP2, FOLH1, FOSB, FOSL1, FOSL2, FOXC1, FOXD1, FOXP2, FRMD3, FRMD4B, FRMD8, FRMPD2, FTL, FURIN, FUT8, FYB1, FYN, FZD1, FZD4, FZD6, FZD8, G0S2, GAB1, GAB2, GAB3, GABRE, GAD1, GADD45A, GALC, GALE, GALK2, GALNT18, GAP43, GAPT, GAS2L1, GASK1B, GATA1, GATA2, GATA3, GATA4, GATA6, GBA1, GBE1, GBP2, GBP4, GCOM1, GCSAML, GDF15, GDPD5, GFI1B, GIMAP1, GIMAP1-GIMAP5, GIMAP4, GIMAP5, GIMAP6, GIMAP7, GIMAP8, GIPC3, GIT2, GJA4, GJA5, GLCE, GLIS3, GLRX, GLUD2, GLYCTK, GMFG, GMPR, GNA14, GNAI1, GNAI2, GNB2, GNG11, GNG2, GNPTG, GNS, GOLGA7B, GON7, GP1BA, GP1BB, GP5, GP9, GPATCH11, GPCPD1, GPER1, GPIHBP1, GPR137B, GPR137C, GPR146, GPR162, GPR37, GPR4, GPR65, GPR85, GPRC5C, GPSM3, GPX1, GPX7, GRAMD1C, GRAP, GREB1L, GREM1, GRK5, GRN, GSAP, GSN, GSTA1, GSTA2, GSTK1, GSTM3, GSTO1, GUCY1A1, GUCY1B1, GUK1, GYPA, GYPB, GYPC, GYPE, H1-0, H2AC18, H2AC19, H2BC12, H6PD, HACD4, HAGH, HAND1, HAND2, HAPLN1, HAVCR2, HBA1, HBA2, HBD, HBE1, HBEGF, HBG1, HBG2, HBZ, HCFC2, HCK, HCLS1, HECA, HECW2, HEG1, HELZ2, HEMGN, HERC3, HERPUD1, HERPUD2, HEXA, HEXB, HEY1, HGSNAT, HHAT, HHEX, HHIP, HID1, HIP1R, HIVEP3, HLA-B, HLA-E, HLX, HMGCL, HMOX2, HNF1B, HOMEZ, HOPX, HOXB2, HOXB3, HOXB4, HOXB5, HOXB6, HOXB7, HOXB8, HOXB9, HOXD1, HPCAL1, HPGD, HPS1, HPSE, HRAS, HS1BP3, HS3ST1, HS6ST3, HSD17B11, HSD17B14, HSPG2, HTRA1, HTRA2, HTRA3, HVCN1, HYAL2, HYAL3, ICAM1, ICAM2, ICAM4, ID2, IDH2, IDNK, IDS, IER3, IER5, IER5L, IFFO1, IFI16, IFI44, IFI44L, IFI6, IFIH1, IFIT1, IFIT2, IFIT3, IFIT5, IFNAR1, IFNAR2, IFNGR1, IFT20, IGF2, IGF2R, IGFBP1, IGFBP2, IGFBP3, IGFBP4, IGFBP5, IGFBP7, IKBIP, IKZF1, IL10RB, IL11RA, IL13RA1, IL13RA2, IL16, IL18R1, IL1A, IL1B, IL1R1, IL1RAP, IL27RA, IL2RG, IL31RA, IL32, IL33R, IL3RA, IL4I1, IL6, IL6R, IL6ST, IL7R, INF2, INKA1, INPP1, INPP4B, INPP5D, INSIG2, INSYN2B, INVS, IPCEF1, IRAG1, IRAG2, IRAK2, IRAK3, IRAK4, IRF2, IRF7, IRF9, ISG15, ISG20, ISM1, ITFG1, ITGA1, ITGA10, ITGA11, ITGA2, ITGA2B, ITGA4, ITGA5, ITGA8, ITGA9, ITGAV, ITGB1, ITGB1BP1, ITGB2, ITGB3, ITM2A, ITM2B, ITPKB, ITPR1, ITPRID2, ITPRIPL2, ITSN2, JAG1, JAG2, JAK1, JAK2, JAM3, JAML, JCAD, JOSD2, JUN, JUNB, KALRN, KANK3, KAT2B, KBTBD11, KCNA6, KCNC4, KCNF1, KCNJ15, KCNJ18, KCNJ2, KCNK17, KCNN3, KCNQ1, KCTD12, KCTD21, KDELR3, KDM6B, KDR, KEL, KIAA0513, KIF13B, KIF26B, KIF5B, KIFAP3, KIFC3, KITLG, KL, KLF13, KLF2, KLF3, KLF5, KLF6, KLF9, KLHDC8B, KLHL2, KLHL22, KLHL4, KLHL5, KLHL6, KRCC1, KRT80, LACC1, LAMA4, LAMB1, LAMC1, LAMP2, LAMTOR2, LAPTM5, LAT2, LAYN, LBH, LBX2, LCP1, LCP2, LDB2, LDLRAD2, LDLRAD4, LEPR, LEPROT, LGALS1, LGALS8, LGALS9, LGALSL, LIFR, LIG4, LIMCH1, LIMS1, LIMS3, LIPA, LIPG, LIX1L, LMF1, LMF2, LMNA, LMO2, LNPEP, LONRF3, LOX, LOXL2, LPAR5, LPAR6, LPCAT2, LPL, LRCH1, LRIG3, LRMDA, LRP10, LRP12, LRRC27, LRRC32, LRRC4, LRRC70, LRRC8C, LRRN4, LTBP1, LTBP2, LTBR, LTK, LUM, LURAP1L, LXN, LY6G6D, LY6G6F, LY96, LYL1, LYPD6B, LYSMD2, LYST, LYVE1, LYZ, MACROH2A2, MAF, MAFB, MAGED2, MAGEH1, MALL, MAML3, MAMLD1, MAN1A1, MAN1B1, MAN2A2, MAN2B2, MANSC1, MAP1A, MAP1LC3A, MAP1LC3B, MAP3K11, MAP3K3, MAP3K5, MAP3K6, MAP3K7CL, MAP4K2, MAP4K4, MAP7D1, MAPK11, MAPK12, MAPK13, MAPK3, MAPKAPK2, MARCHF2, MARCHF3, MARCHF8, MARCHF9, MARK4, MASP1, MAST4, MBNL1, MBNL2, MBNL3, MCAM, MCTP1, ME1, ME3, MECOM, MED8, MEF2C, MEGF9, MEIS1, MEIS2, METTL24, MFAP3L, MFNG, MFRP, MFSD1, MFSD2B, MGAM, MGAT4A, MGLL, MGST2, MICA, MICAL2, MICALL1, MICALL2, MICOS10-NBL1, MID2, MIEN1, MITF, MLC1, MLKL, MLLT11, MLLT3, MLLT6, MMP1, MMP14, MMP2, MMP9, MMRN1, MMRN2, MOB3A, MOB3C, MOCS2, MORC4, MOSPD2, MPC1, MPIG6B, MPO, MPP1, MRC1, MRC2, MROH1, MS4A3, MSL3, MSN, MSRA, MSRB3, MSX1, MSX2, MTMR6, MTRF1L, MTSS1, MTURN, MTUS1, MVP, MX1, MXD1, MXD4, MXRA7, MYB, MYCT1, MYH15, MYH6, MYH9, MYL12A, MYL12B, MYL4, MYLK, MYO1C, MYO1D, MYO1F, MYO6, MYO7A, MYOF, MYORG, MYOZ2, MYRF, MYZAP, NAA38, NABP1, NBPF15, NBPF6, NBPF9, NCALD, NCEH1, NCF2, NCF4, NCKAP1L, NCOA4, NDRG1, NDRG2, NDST1, NDUFAF3, NDUFB7, NDUFC2, NECAP2, NEDD4, NEDD9, NEIL1, NEK11, NEK6, NETO2, NEU1, NFATC1, NFE2, NFKB1, NFKB2, NFKBIA, NGFR, NHERF2, NIBAN2, NICN1, NID1, NID2, NIN, NIPAL2, NIPSNAP3A, NIPSNAP3B, NKX2-5, NLRC3, NLRP1, NLRP3, NMI, NMNAT1, NMRK1, NNMT, NOD1, NOL3, NOL4L, NOS2, NOS3, NOSTRIN, NOTCH1, NOTCH4, NOVA2, NOX4, NPAS2, NPDC1, NPNT, NPR1, NPR3, NPY5R, NQO1, NR2F2, NR5A2, NRCAM, NRG1, NRG3, NRGN, NRN1, NRP1, NRP2, NRROS, NRSN2, NT5E, NTAN1, NTNG1, NTRK2, NUCB1, NUCB2, NUDT14, NUDT18, NUDT2, NUDT4, NUMB, NXF3, OAF, OAS1, OAS2, OAS3, OIT3, OPHN1, OPN3, OPRL1, OPTN, ORAI2, ORAI3, OS9, OSMR, OSTF1, OSTM1, OXSM, P2RX1, P3H1, PAG1, PALLD, PALM, PALMD, PAM, PAPPA, PAQR8, PARP9, PARVA, PARVB, PARVG, PBXIP1, PCDH10, PCDH12, PCDH17, PCDH7, PCDHA10, PCDHA2, PCDHA4, PCDHA9, PCDHB10, PCDHB13, PCDHB14, PCDHB15, PCDHB16, PCDHB9, PCDHGB2, PCDHGB6, PCDHGB7, PCDHGC3, PCGF5, PCSK6, PCTP, PDCD4, PDE10A, PDE1C, PDE2A, PDE3A, PDE4D, PDE7B, PDE8A, PDE8B, PDGFB, PDGFC, PDGFD, PDGFRA, PDK4, PDLIM5, PDZD2, PEA15, PEAK1, PEAR1, PECAM1, PEX6, PF4, PGF, PHC2, PHF11, PHLDA1, PHLDA2, PI16, PIEZO1, PIEZO2, PIGH, PIK3C2B, PIK3CA, PIK3CG, PIK3IP1, PIK3R1, PIK3R6, PIM3, PINK1, PITPNM2, PITX2, PKD1L1, PKIA, PKIG, PLA2G15, PLA2G4C, PLAGL1, PLAT, PLAU, PLAUR, PLCB2, PLCG2, PLCL1, PLD1, PLEK, PLEK2, PLEKHA1, PLEKHG1, PLEKHG5, PLEKHO1, PLIN2, PLK2, PLK3, PLLP, PLOD1, PLOD3, PLP2, PLPP3, PLVAP, PLXNA2, PLXND1, PMP22, PNP, PNPLA8, PNRC1, PODN, POLD4, POLK, POLR3GL, PON2, POPDC1, POPDC3, POSTN, POU2F2, POU4F1, PPARG, PPARGC1A, PPBP, PPFIBP1, PPIC, PPM1F, PPP1R13B, PPP1R14C, PPP1R15A, PPP1R16B, PPP1R18, PPP1R3D, PPP1R9B, PPP2R5B, PPP3CC, PPT2, PRADC1, PRAM1, PRCP, PRDM1, PREX1, PRG2, PRICKLE1, PRKAA1, PRKAR2B, PRKCE, PRKCH, PRND, PRNP, PROCR, PROS1, PROX1, PRR29, PRR5, PRR5L, PRRG1, PRRX1, PRSS23, PRTG, PRXL2C, PSAP, PSD4, PSTPIP2, PTCHD4, PTGER3, PTGR3, PTGS1, PTGS2, PTH1R, PTHLH, PTK2B, PTP4A3, PTPN6, PTPN7, PTPRB, PTPRC, PTPRE, PTPRM, PTTG1IP, PTX3, PURA, PUS10, PWWP3B, PXDC1, PXDN, PXK, QPCT, RAB22A, RAB27B, RAB29, RAB31, RAB32, RAB33A, RAB5C, RAB6A, RAB9B, RABEP2, RABGGTA, RABIF, RAC2, RAD21L1, RAD51B, RAI1, RALA, RALB, RALGDS, RAMP2, RAP1B, RAP1GDS1, RAPGEF3, RAPGEF4, RAPH1, RASA4, RASGEF1B, RASGRP3, RASGRP4, RASIP1, RASSF2, RB1, RBM24, RBMS3, RCAN1, RCAN2, RCBTB2, RCSD1, RDX, RECK, REEP3, REEP4, RELA, RELN, RELT, RENBP, RETSAT, RFLNB, RFTN1, RFTN2, RGCC, RGL1, RGS1, RGS10, RGS12, RGS18, RGS19, RGS20, RGS3, RGS4, RGS5, RGS6, RHAG, RHOB, RHOBTB1, RHOBTB3, RHOC, RHOG, RHOJ, RHOU, RILPL2, RIMBP3, RIN2, RIN3, RIOK3, RIPOR1, RIPOR3, RIT1, RNASE1, RNASE4, RNASE6, RNASEK, RNF103, RNF14, RNF144A, RNF149, RNF19A, RNF19B, RNF24, RNFT1, RNH1, RNPEPL1, ROBO4, RP1L1, RP2, RP9, RPS6KA2, RPS6KA3, RRAGA, RRAGC, RRAS, RSPH1, RSPH3, RSPO3, RTL8B, RTN1, RTN2, RUNX1, RUSC2, RWDD2B, S100A11, S100A13, S100A16, S100A3, S100A4, S100A6, S1PR1, SAMD14, SAMD5, SAMD9, SAMSN1, SASH1, SASH3, SAT1, SBDS, SBSPON, SCAPER, SCARB2, SCARF1, SCGN, SCHIP1, SCML1, SCN3B, SCN7A, SCN9A, SCO2, SCRN3, SDCBP2, SDCCAG8, SDF4, SDSL, SEC14L1, SEL1L, SELE, SELENOP, SELL, SELP, SELPLG, SEMA3C, SEMA3G, SEMA4C, SEMA6D, SENP7, SEPTIN5, SERF2, SERINC1, SERPINB1, SERPINB6, SERPINB8, SERPINE1, SERPING1, SERPINI1, SERTAD1, SERTAD2, SETBP1, SETD7, SFRP4, SFXN3, SGIP1, SH2B3, SH2D3C, SH3BGRL, SH3BGRL3, SH3BP5, SH3GLB1, SH3PXD2A, SH3RF3, SH3TC1, SH3TC2, SHANK3, SHC2, SHE, SIAE, SIL1, SIPA1L2, SIRPB2, SIRT2, SKAP1, SKAP2, SLA, SLA2, SLC10A7, SLC12A2, SLC16A13, SLC16A3, SLC17A5, SLC1A4, SLC22A4, SLC25A20, SLC25A30, SLC25A34, SLC26A2, SLC28A3, SLC2A6, SLC30A4, SLC35A1, SLC35D2, SLC35G2, SLC38A10, SLC39A13, SLC40A1, SLC43A2, SLC43A3, SLC45A4, SLC46A3, SLC48A1, SLC49A3, SLC6A17, SLC7A7, SLC9A9, SLC9B2, SLCO2B1, SLFN11, SLFN12, SLFN14, SLFN5, SLIT2, SLIT3, SLITRK4, SLITRK6, SMAD6, SMAGP, SMARCA2, SMIM29, SMOX, SMPD1, SMPDL3A, SMTN, SMTNL1, SMYD2, SNAI2, SNCA, SNCG, SNRK, SNX14, SNX29, SNX3, SOAT1, SOS2, SOX17, SOX18, SOX5, SOX6, SOX7, SP140L, SP6, SPARC, SPATA18, SPATA7, SPEF2, SPHK1, SPI1, SPIN4, SPN, SPNS2, SPOCK3, SPP1, SPRYD3, SPRYD7, SPTA1, SPTB, SPTBN1, SPTBN5, SRGN, SRPX, SRPX2, SSBP2, SSH1, SSH2, ST3GAL1, ST3GAL5, ST3GAL6, ST8SIA4, ST8SIA6, STAB1, STARD13, STARD3NL, STARD8, STAT5A, STC1, STEAP1, STIM1, STING1, STK10, STK17B, STMN2, STOML1, STPG1, STS, STX11, STX12, STXBP5, SUCNR1, SUFU, SULF2, SULT1A3, SULT1A4, SULT1C4, SUMF2, SUN2, SUSD1, SUSD6, SVIL, SYK, SYNC, SYNE1, SYNE3, SYNJ1, SYNM, SYNPO, SYT11, SYT17, SYTL3, SYTL4, SYTL5, TAC1, TACC1, TAGLN2, TAL1, TAMALIN, TANC1, TANC2, TANK, TBC1D10B, TBC1D10C, TBC1D19, TBC1D9, TBL2, TBX15, TBX18, TBX3, TBXA2R, TBXAS1, TCEA3, TCEAL1, TCEAL7, TCEAL9, TCIM, TCIRG1, TCP11L2, TDO2, TDRD10, TDRD7, TEC, TECPR1, TEK, TEP1, TERF2IP, TET2, TEX264, TFAP2A, TFEC, TFPI, TFPI2, TGFB1, TGFB1I1, TGFB2, TGFBI, TGFBR2, TGFBR3, TGM2, THAP2, THAP8, THBD, THBS1, THBS3, THEM6, THSD1, THSD7A, TICAM1, TIE1, TIGD6, TIMP1, TIMP2, TIMP3, TINF2, TIPARP, TIPE1, TIPE2, TLL1, TLN1, TLNRD1, TLR4, TM4SF1, TM4SF18, TM6SF1, TMBIM1, TMC6, TMC7, TMC8, TMCC3, TMED4, TMED5, TMEM100, TMEM101, TMEM106A, TMEM107, TMEM109, TMEM117, TMEM123, TMEM144, TMEM150C, TMEM154, TMEM156, TMEM163, TMEM164, TMEM179B, TMEM187, TMEM204, TMEM219, TMEM233, TMEM255B, TMEM263, TMEM273, TMEM37, TMEM45B, TMEM50B, TMEM62, TMEM65, TMEM74B, TMEM86A, TMEM87B, TMEM88, TMEM9B, TMOD1, TMOD2, TMSB10, TMSB4X, TMUB2, TMX4, TNFAIP1, TNFAIP3, TNFAIP8, TNFAIP8L2-SCNM1, TNFRSF10A, TNFRSF10C, TNFRSF10D, TNFRSF14, TNFRSF19, TNFRSF1B, TNFSF10, TNFSF12, TNFSF4, TNIP1, TNRC18, TNS2, TOM1L2, TOR4A, TOX2, TP53I11, TP53INP1, TP53INP2, TPP1, TRAM1L1, TRAPPC9, TREM2, TREML1, TREML2, TRIB3, TRIM38, TRIM4, TRIM47, TRIM55, TRIM8, TRMT9B, TRPC6, TRPM4, TRPV2, TSC22D1, TSC22D3, TSC22D4, TSHZ1, TSPAN11, TSPAN13, TSPAN15, TSPAN18, TSPAN32, TST, TTC13, TTC28, TTC29, TTC3, TTC7B, TTLL1, TTR, TUBA1A, TUBA8, TUBB1, TUBB6, TXK, TXNDC11, TXNIP, TYK2, TYMP, TYROBP, TYRP1, UACA, UBASH3B, UBE2B, UBE2J1, UBTD1, UBXN6, UEVLD, UGT2B11, ULBP2, UNC13D, UNC45B, UNC5B, UNC5C, UPP1, UROD, USE1, USHBP1, USP3, VAMP3, VAMP5, VAMP8, VANGL1, VASH1, VAV1, VAV3, VAX1, VEGFC, VEPH1, VIM, VNN1, VPS11, VPS13C, VPS16, VPS28, VPS29, VPS37B, VPS9D1, VSIR, VWA5A, VWF, WAS, WASHC2A, WBP1L, WDR13, WDR45, WDR47, WIPF1, WIPI1, WLS, WNK4, WNT11, WNT5A, WT1, WWTR1, XIRP2, XKR4, XPNPEP1, YAF2, YJU2B, YPEL2, YPEL5, ZBTB16, ZBTB38, ZBTB42, ZBTB47, ZCCHC24, ZDHHC14, ZDHHC21, ZDHHC24, ZEB1, ZEB2, ZFAND2B, ZFHX3, ZFP36, ZFPM1, ZFPM2, ZFYVE1, ZFYVE16, ZFYVE19, ZHX1, ZNF25, ZNF251, ZNF319, ZNF366, ZNF396, ZNF436, ZNF467, ZNF469, ZNF503, ZNF516, ZNF518B, ZNF521, ZNF524, ZNF596, ZNF624, ZNF792, ZNF800, ZNF823, ZNF862, ZSWIM8

Column: mmc3.xlsx-DE_Lists_Exp_2-Unnamed_12
Genes (1810): A2ML1, AASS, ABAT, ABHD17C, ACAP1, ACBD7, ACOXL, ACTA1, ACTG2, ACTMAP, ACTN2, ACTN3, ACTR3B, ACVR1C, ACVR2B, ADA2, ADAMTS15, ADAMTS16, ADAMTS19, ADAMTS20, ADAMTS8, ADAMTSL3, ADARB2, ADAT3, ADCY2, ADCY3, ADCY5, ADCY8, ADD2, ADGRB1, ADGRB2, ADGRG2, ADGRL1, ADGRV1, ADM2, ADRA2B, ADSS1, AGAP6, AGAP9, AGMAT, AGO1, AIF1L, AJAP1, AJUBA, AK4, AK5, AKAP1, AKIRIN1, AKR1B15, ALDH1A3, ALDH1B1, ALDOC, ALMS1, ALPL, AMER1, AMER3, AMT, AMZ1, ANK2, ANKDD1A, ANKEF1, ANKLE1, ANKRD13B, ANKRD16, ANKRD18A, ANKRD18B, ANKRD24, ANKRD35, ANKRD45, ANKRD9, ANKS6, ANO1, ANO9, ANOS1, AOX1, AP1M2, AP1S3, AP3B2, APBB3, AR, ARAP2, ARC, ARFGEF3, ARHGAP11A, ARHGAP33, ARHGAP44, ARHGAP8, ARHGEF10L, ARHGEF19, ARHGEF25, ARHGEF26, ARHGEF35, ARHGEF4, ARHGEF5, ARNT2, ARTN, AS3MT, ASNS, ASPM, ASPNAT, ASS1, ATAD5, ATCAY, ATIC, ATP10A, ATP1A2, ATP1A3, ATP1B2, ATP2C2, ATP8A2, ATRNL1, ATXN7L1, AUH, AURKC, AUTS2, AVPI1, AXIN2, AXL, AZIN1, B3GALT1, B3GALT5, B3GAT1, B3GNT7, B4GALNT3, B4GALNT4, BAIAP2L1, BARD1, BARX1, BCAM, BCAN, BCAS4, BCL11A, BCL11B, BCL9, BDNF, BEND3, BEND4, BICDL1, BICDL2, BMP7, BMPR1A, BNC2, BPTF, BRCA2, BRIP1, BRME1, BRSK1, BRSK2, BSPRY, BTBD17, BUB1B, C17orf75, C1R, C1orf210, C1orf94, C21orf91, C2CD4C, C2orf15, C4orf46, C6orf132, C6orf141, CA11, CA14, CABLES1, CABYR, CACNA1A, CACNA1B, CACNA1G, CACNA1H, CACNA2D2, CACNB1, CACNB4, CACNG7, CADM2, CADPS, CADPS2, CALB1, CALCR, CALN1, CAMK2N1, CAMK4, CAMKMT, CAMKV, CAMSAP3, CAND2, CAPN11, CAPN6, CAPRIN2, CARD11, CARMIL1, CARMIL2, CARMIL3, CASP10, CBLC, CBR1, CBS, CBX2, CCBE1, CCDC125, CCDC136, CCDC141, CCDC144A, CCDC150, CCDC152, CCDC181, CCDC24, CCDC78, CCDC85B, CCDC88B, CCNB1, CCNB1IP1, CCND2, CCNE1, CCSAP, CD200, CD209, CD24, CD72, CD74, CDC14B, CDC25A, CDC37L1, CDC50B, CDC6, CDCA2, CDCA5, CDCA7L, CDCP1, CDH1, CDH24, CDH3, CDH4, CDHR1, CDHR3, CDK18, CDKL2, CDON, CDS1, CDX4, CECR2, CELF1, CELF5, CELSR2, CELSR3, CEND1, CENPE, CENPF, CENPH, CENPU, CENPV, CEP170B, CEP70, CERS4, CES3, CFAP69, CFAP95, CFD, CGAS, CGN, CGREF1, CHAF1A, CHAF1B, CHCHD6, CHD5, CHDH, CHEK1, CHEK2, CHGA, CHGB, CHML, CHN1, CHPF, CHRDL1, CHRFAM7A, CHRNA5, CHRNA7, CHRNB2, CHRNB4, CHST13, CHST4, CHST6, CHST8, CHST9, CIART, CIB2, CILP2, CIT, CKMT1A, CKMT1B, CLDN19, CLDN3, CLDN6, CLEC2D, CLMN, CLMP, CLU, CMTM4, CMYA5, CNFN, CNIH2, CNKSR1, CNKSR2, CNMD, CNN1, CNN2, CNNM2, CNTN1, CNTN2, CNTNAP2, CNTNAP3, COBL, COL14A1, COL16A1, COL26A1, COL4A4, COL9A1, COL9A3, COQ3, CORO2A, CP, CPAMD8, CPEB1, CPLX2, CPNE4, CPS1, CPZ, CR2, CRABP1, CRB3, CREBZF, CRHR1, CRIPTO, CRISPLD2, CRYBG2, CSE1L, CSF2RA, CSPG5, CTAGE4, CTAGE6, CTCFL, CTH, CTNNA2, CTNND2, CTRL, CTSV, CTU1, CTXN1, CUX2, CUZD1, CXADR, CXCL12, CYB5R2, CYP26A1, CYP27B1, CYP2B6, CYP2S1, DAB1, DAGLA, DAZAP1, DBF4B, DBNDD1, DCAF12L1, DCAF16, DCHS2, DCLK1, DCP2, DCX, DDIAS, DDR1, DDX11, DDX17, DDX25, DEPDC1, DEPDC1B, DERL3, DGAT2, DGKK, DHRS11, DHRS3, DHX33, DHX35, DIRAS1, DLG2, DLG3, DLG5, DLGAP1, DLGAP3, DLGAP5, DLL3, DMC1, DMD, DMKN, DNA2, DNAH11, DNAH14, DNAJA4, DNAJB5, DNAJC27, DNAL1, DNER, DNMT3B, DOCK3, DPEP3, DPF1, DPH6, DPP6, DPPA2, DPPA4, DPYSL3, DPYSL5, DRAXIN, DRC4, DSCC1, DSE, DSEL, DSG2, DTNB, DTX1, DTX3, DYNLL2, E2F7, E2F8, EARS2, ECEL1, ECHDC3, ECT2, EDARADD, EDNRB, EFHD1, EID3, EIF4E3, ELF3, ELL3, ELMO3, EMC6, EMILIN3, EML5, ENAH, ENGASE, ENHO, ENPP1, ENPP5, EPB41L4B, EPCAM, EPCIP, EPHA1, EPHB2, EPHB6, EPHX3, EPOP, EPPK1, EPS8L1, ERBB2, ERBB3, ERCC6L, ERCC6L2, ERVMER34-1, ESCO1, ESPL1, ESPN, ESRP1, ESRP2, ESYT3, ETAA1, ETV1, ETV4, EVPL, EXO1, EXOSC2, EXPH5, FAAH, FAAH2, FABP7, FADS3, FAM107A, FAM110C, FAM111A, FAM111B, FAM117A, FAM117B, FAM124A, FAM131B, FAM149A, FAM169A, FAM221A, FAM241B, FAM47E-STBD1, FAM86B2, FANCB, FANCD2, FAT3, FAXC, FBLN5, FBN3, FBP1, FBRSL1, FBXO2, FBXO41, FBXO44, FCGBP, FCHO1, FERMT1, FGD1, FGF13, FGF19, FGF2, FGFBP3, FGFR2, FGFR3, FGFR4, FHDC1, FHIP1A, FHL1, FKBP11, FLVCR1, FOXA3, FOXD3, FOXH1, FOXJ1, FOXL2NB, FOXO4, FRAS1, FRAT2, FREM2, FRMD5, FSD1, FST, FSTL4, FUT9, FZD2, FZD3, FZD7, GABBR1, GABBR2, GABRA1, GABRA3, GABRA5, GABRB3, GAL, GAL3ST1, GAL3ST3, GAL3ST4, GALNT12, GALNT17, GALNT3, GAREM1, GAREM2, GASK1A, GATM, GCNA, GCNT4, GCSH, GDAP1, GDF3, GDPD2, GFER, GFPT2, GFRA2, GIGYF1, GINS1, GINS2, GINS4, GJC1, GK, GLB1L2, GLB1L3, GLCCI1, GLDC, GLI1, GLI2, GLIS2, GLS2, GLT1D1, GLYATL1, GNAL, GNAO1, GNB3, GNG4, GNL3, GOLGA6A, GOLGA6B, GOLGA6C, GOLGA8B, GPAM, GPC2, GPC3, GPC4, GPLD1, GPM6A, GPM6B, GPR160, GPR176, GPR19, GPR27, GPR63, GPR75, GPRASP3, GPRIN1, GPRIN2, GPT2, GRB14, GRB7, GRHL2, GRIA4, GRID2, GRIK3, GRIK5, GRIN2A, GRIP1, GRIP2, GRK3, GRM4, GRM6, GRPR, GRTP1, GSDMB, GTF2H2, GTF2H2C, GTPBP1, GULP1, GXYLT2, GYG2, H2AC13, H2AX, H2BC18, HAP1, HAPLN3, HAPLN4, HAS3, HASPIN, HCN2, HCN4, HEATR1, HECW1, HELB, HELLS, HES3, HESX1, HHLA1, HHLA2, HIF3A, HIP1, HJURP, HK2, HLA-DOA, HLA-DRA, HLA-F, HMGA1, HMGB3, HMX2, HNF4G, HNRNPAB, HOMER2, HOOK1, HOOK2, HPDL, HRH2, HRH3, HS3ST2, HS3ST3B1, HS3ST4, HS3ST5, HSD11B2, HSD17B13, HSPA2, HSPE1, HTR1A, HTR3A, HUNK, HYAL4, IAH1, IDO1, IFI30, IFITM1, IFNLR1, IGDCC4, IGFBPL1, IGLON5, IGSF1, IGSF11, IGSF21, IGSF3, IGSF5, IGSF9, IGSF9B, IKZF4, IL15, IL17RD, IL1RAPL2, IL20RB, IL34, IMPA2, INA, INAVA, ING5, INHBE, INO80D, INPP5J, INSR, INTU, IQSEC2, IQSEC3, IRF2BPL, IRF4, IRS1, IRS2, IRS4, IRX2, ITGA7, ITIH5, ITPK1, JADE1, JADE2, JAKMIP2, JAM2, JARID2, JMJD1C, JPH1, JPH3, JPH4, KAT7, KCND2, KCNG3, KCNH8, KCNK12, KCNK2, KCNK5, KCNN1, KCNQ2, KCNS1, KCNS3, KCNT2, KCTD14, KCTD8, KDF1, KDM1A, KDM2B, KDM8, KHDRBS2, KIAA0930, KIF11, KIF14, KIF15, KIF18A, KIF18B, KIF1A, KIF20B, KIF21A, KIF23, KIF5A, KIF5C, KIRREL2, KIZ, KLC3, KLF15, KLF8, KLHDC7A, KLHDC8A, KLHL23, KLHL25, KLHL26, KLK10, KLKB1, KLRG2, KREMEN2, KRTCAP3, KSR2, L1CAM, L1TD1, L2HGDH, LAD1, LAMA1, LAMA2, LAMA3, LARGE1, LARGE2, LARP1, LARP1B, LCK, LCTL, LEFTY1, LEFTY2, LGALS3BP, LHFPL4, LHFPL5, LHPP, LIN28A, LIN28B, LINGO1, LITAF, LMNB1, LMNB2, LMO3, LMO7, LMTK3, LONRF2, LPAR2, LPAR3, LPAR4, LPCAT1, LRAT, LRFN1, LRGUK, LRIG1, LRIG2, LRP3, LRP8, LRRC1, LRRC37A, LRRN1, LRRTM3, LRRTM4, LSMEM1, LSR, LY6G5B, LY75, LYSMD4, LZTS1, M1AP, MACC1, MAD2L2, MAFA, MAGED4B, MAGI1, MAGI2, MAL2, MALSU1, MAOA, MAP3K9, MAP6D1, MAP7, MAP7D2, MAPK4, MAPK8IP1, MAPK8IP2, MARVELD2, MARVELD3, MAT2A, MATK, MATN2, MATN4, MB21D2, MBLAC1, MBTD1, MCF2, MCF2L, MCM10, MCM3, MCM4, MCM5, MCM7, MCRIP2, MDC1, MDH1B, MDM4, MEGF10, METTL26, METTL27, MEX3D, MFAP4, MFGE8, MFHAS1, MFSD2A, MGAT4C, MGST1, MID1IP1, MIF, MIOS, MIS18A, MLEC, MLPH, MMP17, MMP25, MND1, MNS1, MOB3B, MOCOS, MPP2, MPV17L, MPZ, MREG, MRGPRF, MRO, MSH2, MSH6, MSI1, MSI2, MT1E, MT1F, MT1G, MT1H, MT1X, MTA3, MTAP, MTARC1, MTCL1, MTMR7, MTX3, MUC4, MYBBP1A, MYBL1, MYBL2, MYBPC2, MYCL, MYCN, MYH14, MYH2, MYO3A, MYO5C, MYSM1, NAA16, NAA25, NACC1, NALCN, NALF2, NANOG, NANOS1, NAP1L2, NAP1L3, NASP, NAT10, NAV2, NCAN, NCAPG2, NDUFAF8, NDUFC2-KCTD14, NEB, NEBL, NECAB1, NECTIN1, NEDD8-MDP1, NEFM, NEGR1, NEK4, NEK8, NELL2, NEU3, NFASC, NFE2L3, NFIA, NFXL1, NFYB, NHERF1, NHS, NHSL3, NICOL1, NIPSNAP1, NKAIN1, NKX1-2, NLGN1, NLGN2, NLGN3, NLGN4X, NLN, NLRP7, NMNAT2, NMRK2, NMU, NNAT, NOCT, NODAL, NOL4, NOL9, NOLC1, NOS1, NOTCH2, NOVA1, NPIPB3, NPTX1, NPTX2, NR2F6, NR6A1, NRXN1, NRXN2, NSG1, NSUN7, NT5DC3, NTM, NTS, NUCKS1, NUCLEOLIN, NUDT10, NUDT11, NUDT12, NUP160, NUP205, NUP210, NUP35, NUSAP1, OBSCN, OCIAD2, OCLN, ODAD1, OGA, OGDHL, OIP5, OLFM1, OLFM2, OLFML2B, OR51E2, ORC1, ORMDL3, OSBPL1A, OTUD3, OTUD7A, OTX2, OVOL1, OVOL2, OXTR, P2RX5, PABPC1L, PABPC3, PABPN1, PACSIN1, PACSIN3, PADI2, PAICS, PAIP2B, PAK1, PAK3, PAK6, PALM2AKAP2, PALM3, PANK1, PAPLN, PAQR5, PAQR9, PARD6B, PARP1, PARP8, PASK, PATJ, PAWR, PAXBP1, PCBP3, PCDH11X, PCDHA11, PCDHGA11, PCDHGB5, PCED1B, PCNX2, PCOLCE, PCOLCE2, PCSK1, PCSK2, PCSK9, PCYT1B, PDCD2L, PDE7A, PDK3, PDPN, PDZD4, PDZRN3, PEG3, PELI3, PER3, PEX5L, PFAS, PGBD5, PGCKA1, PHC1, PHETA2, PHF21B, PHGDH, PHLPP1, PHLPP2, PHYHIP, PIANP, PIERCE1, PIF1, PIK3R2, PILRB, PIM2, PIMREG, PIP4K2C, PIP5KL1, PIPOX, PITHD1, PIWIL2, PIWIL3, PJVK, PKMYT1, PKP1, PKP3, PLA2G3, PLAAT5, PLAC9, PLBD1, PLCH1, PLD5, PLEKHA5, PLEKHA6, PLEKHF1, PLEKHG4, PLEKHG4B, PLEKHG6, PLEKHH1, PLEKHH2, PLP1, PLPP2, PLPPR3, PLPPR4, PLPPR5, PLS1, PLXNB1, PMAIP1, PMEL, PNMA2, PNMA3, PNMA6A, PNPLA5, PODXL, PODXL2, POLQ, POLR1B, POLR2I, POLR3G, POMK, POTEM, POU2F1, POU3F1, POU5F1, POU5F1B, PPAT, PPFIA3, PPFIA4, PPL, PPM1B, PPM1E, PPM1J, PPP1R14A, PPP1R17, PPP1R1A, PPP1R1B, PPP1R3C, PPP1R9A, PPP2R1B, PPP2R2B, PPP2R2C, PPP4R4, PPRC1, PRDM14, PRELID3A, PRELP, PRIMA1, PRKAA2, PRKAR1B, PRKCG, PRKCI, PRKCZ, PRKG2, PRODH, PROM1, PROM2, PROSER1, PRPF40B, PRRT3, PRSS12, PRSS16, PRSS8, PSAT1, PSD, PSMB8, PSMG4, PSRC1, PTBP2, PTCD1, PTGIS, PTGR2, PTN, PTPN13, PTPN5, PTPRF, PTPRJ, PTPRS, PTPRU, PTPRZ1, PTTG1, PUS7, PWWP2A, PXYLP1, PYCR1, PYGM, QNG1, QSER1, QTRT2, RAB11FIP1, RAB11FIP4, RAB15, RAB17, RAB19, RAB20, RAB25, RAB34, RAB39A, RAB39B, RAB3B, RAB6B, RABGAP1L, RAD54B, RAD54L, RALGPS1, RALGPS2, RANBP1, RAP1GAP, RAP1GAP2, RAPGEFL1, RARRES2, RASAL1, RASEF, RASGEF1A, RASL10B, RASL11B, RASL12, RASSF7, RBFOX3, RBM11, RBM12B, RBM14, RBM14-RBM4, RBM15, RBM47, RBPJ, RBPMS, RBPMS2, RCC2, RCOR2, RDM1, REEP2, RET, REX1BD, RFC4, RFLNA, RGL3, RGMA, RGPD3, RGS7, RGS7BP, RHBDL3, RHPN2, RIC3, RIMKLA, RIMKLB, RIMS2, RIMS3, RIMS4, RIPOR2, RMI2, RND2, RND3, RNF126, RNF150, RNF175, RNF182, RNF212, RNF43, RNF44, RNFT2, ROR1, ROR2, RORB, RPA3, RPF2, RPL39L, RPRM, RPRML, RPS6KA6, RRAGD, RRAS2, RRP12, RRP1B, RRS1, RTKN2, RTN4R, RTN4RL2, RTP1, RUBCNL, RUMY2, RUMY4, RUNDC3A, RUNDC3B, RYR1, RYR2, S1PR2, S1PR5, SACK1B, SACK1D, SACK1F, SACK1G, SACK1H, SALL1, SALL2, SALL3, SALL4, SAPCD2, SBK1, SCARA3, SCG3, SCG5, SCGB3A2, SCML2, SCN4A, SCN5A, SCN8A, SCNN1A, SCO1, SDC1, SDC2, SDC4, SDK1, SDK2, SDR42E1, SEC14L4, SELENOV, SEMA3A, SEMA4B, SEMA4D, SEMA5B, SEMA6A, SEMG1, SEPHS1, SEPTIN3, SERINC2, SERPINF1, SERTAD4, SERTM1, SETD4, SETD6, SEZ6, SFMBT1, SFN, SFRP1, SFRP2, SFTPB, SGPL1, SH2B2, SH2D3A, SH2D4A, SH2D5, SH3GL2, SH3GL3, SHANK2, SHISA2, SHISA3, SHISA6, SHISA9, SHISAL1, SHPK, SHROOM3, SINHCAF, SIPA1L1, SIRT1, SIT1, SIX4, SKA3, SKIL, SLAIN1, SLC12A8, SLC13A3, SLC13A4, SLC15A2, SLC15A3, SLC16A1, SLC16A10, SLC16A2, SLC16A9, SLC19A2, SLC19A3, SLC1A2, SLC1A6, SLC22A3, SLC24A2, SLC24A3, SLC25A21, SLC25A27, SLC25A29, SLC27A6, SLC29A1, SLC2A1, SLC2A4, SLC30A3, SLC33A2, SLC34A2, SLC35F1, SLC37A2, SLC38A1, SLC38A4, SLC38A5, SLC39A14, SLC4A3, SLC5A5, SLC68A1, SLC6A15, SLC6A6, SLC6A8, SLC6A9, SLC7A1, SLC7A3, SLC7A5, SLC7A8, SLC8A1, SLC8A2, SLC9A7, SLCO1A2, SLCO5A1, SLITRK3, SLX4IP, SMO, SMOC2, SMPDL3B, SMYD4, SNCB, SNRPN, SNTG2, SNURF, SNX27, SOBP, SOCS1, SOCS7, SORCS3, SORL1, SOWAHC, SOWAHD, SOX11, SOX13, SOX15, SOX2, SOX3, SP4, SPAG5, SPARCL1, SPATA13, SPATA2, SPEG, SPIB, SPIN2A, SPIN3, SPINT1, SPINT2, SPMIP5, SPOCK1, SPSB4, SPTBN2, SPTSSB, SRCIN1, SRGAP3, SRRM1, SRRM3, SRRM4, SRSF7, SSC4D, SSH3, ST6GAL2, ST8SIA3, STAC2, STAMBPL1, STC2, STEAP2, STK33, STK35, STK38L, STMN3, STOX1, STOX2, STRBP, STX1B, STXBP6, SUDS3, SULT1C2, SULT4A1, SYDE2, SYN1, SYN2, SYN3, SYNDIG1L, SYNE2, SYNE4, SYNGR1, SYNGR3, SYNPO2, SYP, SYPL2, SYT13, SYT2, SYT3, SYT4, SYT6, SYT7, SYT9, SYTL2, TAC3, TAF4B, TAFA4, TAFA5, TBC1D3, TBL1Y, TC2N, TCEAL2, TCEAL5, TCERG1L, TCF7, TCF7L1, TCF7L2, TCFL5, TCL1B, TCOF1, TDRD1, TDRP, TEAD3, TEDC2, TEF, TENM2, TENT5B, TERF1, TERT, TESMIN, TET1, TEX10, TEX101, TEX15, TFAP2C, TFAP4, TFCP2L1, TFR2, TGIF1, TGIF2, THBS2, THBS4, THRB, THUMPD2, TICRR, TIMP4, TJP3, TLCD1, TLCD4, TLE1, TMA16, TMC5, TMEM108, TMEM125, TMEM130, TMEM132B, TMEM132D, TMEM145, TMEM151B, TMEM160, TMEM178A, TMEM198, TMEM205, TMEM216, TMEM266, TMEM268, TMEM38A, TMEM47, TMEM59L, TMEM63C, TMEM74, TMEM8B, TMEM92, TMEM97, TMPRSS2, TMSB15A, TMTC1, TNFRSF12A, TNFRSF8, TNFSF11, TNK1, TNNC2, TNNT1, TNNT2, TNRC6A, TNRC6C, TOM1L1, TOMM7, TONSL, TOP1MT, TOP2A, TOX, TOX3, TPD52, TPGS1, TRABD2A, TRDN, TRERF1, TRHDE, TRIB2, TRIM14, TRIM36, TRIM45, TRIM46, TRIM54, TRIM6, TRIM71, TRIML2, TRIP13, TROAP, TRPC4, TRPM3, TSEN2, TSHZ3, TTC39B, TTC39C, TTC7A, TTK, TTLL12, TTN, TTYH1, TTYH2, TUB, TUBB4A, TULP1, TUSC2, TXLNG, TXNRD2, TYSND1, UBE2C, UBE2K, UBE2S, UBN2, UBR5, UBXN2B, UCK2, UGP2, UGT3A2, UGT8, UHRF1, ULK4, UNC119, UNC13A, UNC5A, UNC5D, UNC79, UNG, UPK3B, URB2, USH1G, USP2, USP43, USP44, USP49, USP9Y, UTP20, VANGL2, VASH2, VAT1L, VCAN, VEGFA, VENTX, VGLL3, VIL1, VIPR1, VIPR2, VLDLR, VMA21, VN1R1, VRTN, VSIG10, VSIG10L, VSNL1, VSTM4, VWA1, VWA2, VWDE, WDFY2, WDHD1, WDR12, WDR17, WDR27, WDR35, WDR5, WDR62, WDR72, WDR90, WFDC2, WFIKKN1, WIF1, WIPF3, WNK2, WNK3, WRN, WWC1, XKR5, XRCC2, XRCC3, XYLT1, YBX2, YDJC, ZBED5, ZBTB12, ZBTB24, ZBTB3, ZBTB44, ZBTB8B, ZC3H4, ZDHHC11, ZDHHC22, ZDHHC23, ZFAND4, ZFP42, ZGRF1, ZIC2, ZIC3, ZIC5, ZIK1, ZIM2, ZMAT4, ZNF100, ZNF101, ZNF107, ZNF114, ZNF121, ZNF132, ZNF134, ZNF135, ZNF165, ZNF202, ZNF208, ZNF215, ZNF219, ZNF239, ZNF253, ZNF256, ZNF273, ZNF280B, ZNF286A, ZNF296, ZNF300, ZNF311, ZNF331, ZNF354C, ZNF365, ZNF397, ZNF398, ZNF418, ZNF423, ZNF431, ZNF454, ZNF460, ZNF462, ZNF483, ZNF485, ZNF488, ZNF493, ZNF501, ZNF502, ZNF519, ZNF528, ZNF551, ZNF558, ZNF559-ZNF177, ZNF560, ZNF573, ZNF577, ZNF578, ZNF585A, ZNF587, ZNF587B, ZNF589, ZNF594, ZNF607, ZNF616, ZNF620, ZNF649, ZNF660, ZNF662, ZNF675, ZNF678, ZNF680, ZNF681, ZNF687, ZNF691, ZNF695, ZNF708, ZNF714, ZNF717, ZNF721, ZNF726, ZNF732, ZNF736, ZNF749, ZNF766, ZNF770, ZNF80, ZNF813, ZNF814, ZNF816-ZNF321P, ZNF827, ZNF829, ZNF835, ZNF837, ZNF841, ZNF844, ZNF85, ZNF850, ZNF878, ZNF880, ZNF883, ZNF90, ZNF91, ZNF93, ZNF98, ZNRF3, ZSCAN10, ZSCAN12, ZSCAN2, ZSCAN23, ZSCAN31, ZSWIM1, ZSWIM5, ZYG11A
